Paper: PMC5342040 (part 6 of 6)
Source: Rummagene, which extracts columns of genes from supplementary tables. Genes are given as human symbols even where the study used another organism, and not in the table's order.

Column: oncotarget-07-74120-s002.xlsx-Blastocyst-Gene
Caption: in Figure 1A and 1B. The greatest activation wave was found at 8-cell stage (**Supplementary Table S1**)
Genes (1574): ABHD2, SERPINE2, ENC1, UNC13D, NFU1, SLC16A1, S100A16, NHEJ1, P2RX4, PIK3R2, CHKB, HSPB1, COL18A1, FZD1, PKP2, RER1, BCAT1, PEMT, UNC45A, SACK1G, WWOX, DNMT3A, NAV1, TSPAN32, TRANK1, SH3BGRL2, ANKMY2, ECHDC2, ADAMTSL4, PDE3A, ALG12, HTATSF1, CTDSP2, MIOX, STX3, MRPL23, SMTN, SNRPA1, SIK3, PGAP6, MPZL1, ZBED1, ACOT7, AUP1, PTPRF, SERBP1, ELMO3, GOLGA4, ASMTL, CSNK1D, CHMP3, TMEM223, HINT2, NIPSNAP1, MPPED2, COMMD7, PRICKLE3, SCUBE2, ISY1, SPSB1, FAR2, TECPR1, MEGF8, LMF2, CRTAC1, TLR6, ANKRD1, NUAK1, VPS29, PTK7, TMEM135, UBQLN4, FITM2, DNM2, VDAC2, GIGYF1, LIN7B, VOPP1, SPRY2, KANK3, UFSP2, ACTR3, TMEM220, FAHD2A, RECQL, WASHC5, CAMP, GABBR1, HEMK1, TLNRD1, PLA2G15, RUBCNL, GBE1, ERAS, RDH13, CHPF, NDUFS4, STMN2, RXRB, URAD, ENTPD1, MAPK8IP2, PLEKHH3, PTTG1IP, GATA2, KRT3, ABCC9, APRT, LARGE2, TMEM45A, TCF7L1, SCD, BLVRA, UBA5, HAO2, UBL4A, HIVEP1, KLF5, XPNPEP1, TNK1, RASEF, TXNRD1, PKP3, PEX10, TPD52, SFN, COL6A6, RBM43, MOGS, SLCO2A1, GPR27, UNC93A, NAA15, CLIP2, AASS, HEBP2, METTL13, CBLC, MAP7, PDIA3, LYN, PLBD1, RANGAP1, PDGFC, PLXNB2, ABHD14B, PARD3B, PUF60, BCAM, TUFT1, TCAF1, EEF1G, ARL4C, PPP3CB, DSG2, RALGAPA2, CIRBP, CACHD1, APMAP, SRSF5, TLCD1, PLEKHM2, RFXANK, RPL13, TPBG, TLCD5, SLC16A2, RBM3, ATP5MC1, FBLIM1, CYSTM1, NECTIN2, KIF5B, RABAC1, VAMP4, DHCR7, LAS1L, PLEKHH1, PTPMT1, GALNT12, LIMK2, AIG1, VARS1, PLCD3, MCRIP1, NHERF1, TCAF2, MYBL2, ACBD6, IPO8, EMC1, TMEM123, CYB561, PRDX6, XPC, TRAF1, APOA1, RIOX1, BCKDHB, RPS27, QDPR, PEAR1, COP1, GRN, RAB38, PTGR1, CLRN3, TXNDC17, CELA3B, SLC39A11, CRTAP, HSPA9, SLC75A1, RPS15A, ELF3, IQCE, ETS2, CYP3A5, CPT1B, RIPOR3, SFXN5, FH, GTPBP6, FABP6, DNAJC10, IGSF5, PXDC1, PLEKHA4, ANKRD29, RNH1, SRD5A1, SLC39A14, PSAT1, GGA2, JUNB, ASPSCR1, SORD, CORO1C, FADS2, OXTR, MFNG, PAFAH2, TXNDC12, CDC42EP1, ENPP3, TPD52L1, RCBTB2, DDB1, MMP11, OSTF1, COL5A2, CASD1, SDC4, TBC1D9, CCS, JPT1, ACKR1, ST13, ENOSF1, UBE3C, TPRA1, VAT1, C2CD4B, ACTB, SRA1, METRNL, COMTD1, GLI3, WDR81, ARHGAP21, NASP, GALM, PI4KA, DYRK2, TMUB1, AEBP1, TMEM184B, GHR, HTR1D, ENPEP, P4HA1, VAV1, ITGA6, SLC44A4, CTNS, NAALAD2, SAMM50, KIR2DS1, PYGB, PDZK1, FSHR, PEPD, ATP9B, TYSND1, ATP13A4, ARHGEF2, KIF21A, WASHC1, SIGIRR, GPA33, ARHGAP45, PTPRK, SACK1B, PLAU, HSPB8, U2AF1, ABCA3, NAP1L5, SLC29A2, AHCYL2, ELOF1, PACSIN3, FANCE, HCK, GP2, NGFR, SYNGR3, SERTAD1, EFNA1, OMD, ACSF2, MSL1, EXOC7, CARD11, NAGA, WDFY2, ANXA6, RPTOR, RPS15, SYP, SULT2B1, TRIM38, POLD4, GSE1, MED19, CSTF2T, EVL, FILIP1L, NUPR1, EIF4G3, DCAF4, ABHD6, SBF2, TBC1D10C, MAP1LC3A, CCDC68, HYAL1, PRRG4, NIPSNAP3A, NEU1, SCAMP4, WWP2, KRT19, FRK, B2M, NPAS4, GMDS, PRSS22, DEPTOR, ZC3H12A, SLC9A6, CRYBG2, CYP27A1, PARM1, NHERF2, JADE1, AP3B1, INVS, IL32, LGALSL, THAP6, ATP1A1, ELF4, RPS2, DUSP28, P3H1, LRPAP1, CKMT1B, PLIN3, CRY2, CPB1, BOLA2B, PPP1R7, RBBP8NL, BPIFB1, GLUD1, ARPC1B, RPL29, FAH, POLD1, KRCC1, SLC2A4RG, BDH2, MYBPC3, SCRN2, HNRNPL, ASRGL1, SVBP, STARD10, BCAS3, STAMBP, ARPC1A, PKLR, S100A10, UPK3B, RBKS, UBTF, SYN2, LZTR1, CCL22, TMEM63A, INF2, MRPL19, MYOF, WNT6, TRIM8, ADGRF1, JUN, NENF, PLXNB1, MPPE1, SLC37A1, TBC1D22A, PDPN, RPL3, PON1, CCL27, TCP11L1, PCYT2, TNIK, NDUFA3, TACC2, ACAA1, CDC42EP2, ARAP1, CIITA, PCDH1, DTD1, TRAPPC9, LRP11, CORO7, SREBF1, IFI30, TFDP2, NCAPH2, RPS3A, TRD, PRKCSH, CCL14, AGPAT2, HCRT, MAGED2, HMGB1, POLR3GL, C8A, TSC22D4, THRAP3, TMEM106C, PNPLA2, PLEKHF1, NUDT17, MYO1D, PARK7, TSTD1, HKDC1, DBN1, CCND1, CTU2, AGBL5, HSP90AB1, CBR4, RCN1, ATXN10, EXPH5, TMBIM6, HMOX2, CYB5R3, VAC14, SNX4, ASAP1, ASCL2, OGFR, PICALM, SACK1F, TNP1, ATP11B, GAL, WDR1, NT5C, NTAN1, AFF2, HNF4A, LRRFIP1, ZBTB4, CDH3, QSOX1, CHD3, HM13, EXOC3L4, SLC6A20, NMRAL1, ST14, MCF2L, RALY, GABRD, PTGDR2, STOM, ALDH5A1, ENDOD1, GALE, S100A14, NCEH1, TMED3, CIAO3, HIVEP2, SLC44A1, TELO2, ACP2, ITIH1, RNF135, TSPAN12, LGALS1, RAB17, SLC10A1, STX12, GPC1, MYADM, ARMCX3, PHYKPL, SLC39A2, EIF3D, MSRB1, SACK1H, OSGIN1, FUT2, LZTS3, GPX1, NOMO2, TM6SF2, CLDN23, ATP4B, ARPC4, PIN4, LGALS3, ITGA5, CCND3, ACAT1, TCEAL1, PKM, KBTBD6, RPP25L, TCAP, RPL31, CHID1, SHISA2, TGM1, CAPN1, CCN2, TFAP2A, GZMH, GNPTAB, MVD, TAGLN2, EFR3A, ARFGAP2, RBSN, POLL, TFPI2, TMEM80, ZMYM6, MOCOS, MINDY1, PIN1, BASP1, CRYAA, SCAPER, AP3D1, SC5D, SFTA2, GUCA2A, SNX6, SPSB2, ZDHHC14, APBB1, HEXA, ULK3, DHCR24, SLC1A1, RGL2, VSTM4, FZD10, KDM4B, B3GALT4, ABHD1, HDAC5, PLBD2, PIGQ, MFAP5, DCP1B, TMPRSS2, CNOT12, GPLD1, TLCD3A, FANCG, ADAMDEC1, CYP17A1, DPEP1, H1-10, ANKH, NEK9, COL4A6, RPL36, EBI3, VPS36, DCLK1, MAPK3, CPPED1, NGEF, HSPA4, MPI, DLX4, SMPD2, ETV4, PSEN2, ARF4, ACTG2, BSG, TSPAN4, ACOX3, OSBPL11, MIB2, IGFBP4, ANP32A, PAFAH1B3, FBLN2, SERPINA5, NUDT22, SLC17A2, MCEE, DHTKD1, POMGNT1, MIF, PLIN1, STX8, FYB1, DSP, RASSF7, ENPP4, B4GALT3, UBE2J1, TMEM170A, GCOM1, LRRC1, DCTN1, ALS2CL, CTSD, FASN, PCCA, MBP, BLOC1S6, GCDH, TMEM127, WWC1, COX4I1, TNIP1, RALGPS1, EFNA4, RNF123, KCND1, ATP5ME, DNPEP, ALDH16A1, OLA1, SEC11A, LOXL2, AGTRAP, CD8B, UCKL1, PKP1, CORO1A, DNAI3, LRRC45, SPINT1, IL17RE, TRMT2A, NAPRT, SLC6A15, KCNMB1, PITPNA, LGALS9, ERLIN2, TNS1, AHNAK, LIMS2, LCMT1, KRT14, SPR, GRAMD1C, SLC52A3, VEGFB, GPRIN2, ALDH2, VPS33B, WBP2, KLC4, SLC13A4, IL10RB, MRAP, CLEC4E, BEX5, COL11A1, TAP1, MOB3B, TEAD2, PLPP5, CCL11, RSAD1, TMEM47, UTP3, ISOC2, PACS2, BEX2, ATG10, CA1, PANK4, LCK, CLN3, TNFSF13, SH3BGRL, ENO1, FKBP4, SERPINB6, SELENOP, MRPS33, PDLIM1, TNNC2, PGRMC2, CEBPD, SLC35H1, SGSH, NSD3, PDLIM4, MTHFS, CXCL16, PLS1, CTSL, PHGDH, MBTPS2, AP3S2, HSD17B11, PPOX, ADNP2, RPS18, NR2F6, LHPP, KRT8, PAGE4, VCL, PSMC5, TKFC, PFKM, VGLL1, RHO, IL3, TMEM214, CHD5, MNMIP1, RPS13, ZBTB18, RTKN, KLHL23, RPLP2, PTPRA, DEF8, GRB7, UFSP1, CAMK2N2, TMEM62, PLA2G10, TMSB10, SLC35B2, PPP2R5B, CREB3L3, UROD, TPM1, SLC30A5, SEC24A, TMEM144, PNMA2, GSPT2, OGDH, FADS1, SUSD2, COL22A1, ZNF74, CDKN1C, CNKSR3, FKBP2, SZT2, GBA1, PALLD, MINDY2, MED13, FGG, LIMA1, ECHDC3, LDOC1, SPHK2, TLN2, PLLP, MS4A8, PCDH7, NUDT13, PPP1R14D, EPPK1, FOXN3, COQ8B, SLC35F5, RPS9, TTYH2, RAB5C, OSGEP, EIF3K, SRM, CDK5RAP3, ZNF35, FXYD7, ZNF593, PCBD2, JAG2, SLC8B1, PTOV1, VASP, CLDN4, CDKN1A, RHBDD3, L1CAM, NDFIP2, LSM6, PTGS2, UQCR11, NME3, SLC25A29, FGD3, OSBPL7, FUT1, SMUG1, GUCA1A, LFNG, ANXA11, BET1L, CARNS1, ERP27, RPL9, REEP5, NT5C3B, UCHL5, DCTN2, CPQ, GLIS2, ATP6V0C, CTSF, ARHGEF1, SMAD4, SYMPK, MLYCD, CLIP1, CPEB2, ALDH1L2, STBD1, ARHGEF18, IER3, MXRA7, DLK1, PLD3, ELOVL1, CTSA, MAFK, CNDP2, MAP2K5, SIRT5, PUDP, ABCA5, TMEM40, GM2A, CYP11A1, PCTP, FTO, HSD17B10, RPN2, HDAC10, PIGK, TIGD3, CLIC1, PLEKHO2, BAG2, MACROH2A2, NID1, KLHDC8A, TMBIM1, IHH, PTPRM, HMGA1, SEC61G, CYGB, ACTN4, NDUFA13, ZMYM3, DDX6, PPP2R1A, APLP2, COMMD1, DDT, SLC35E1, REM1, NBL1, HMG20B, TMEM86A, CARHSP1, RAMP2, ELOB, CRYBA1, ATP6V0B, TNRC18, ANKRD27, TM4SF20, CBX3, ASB13, KLHDC8B, SDF2L1, SCARB2, ANXA3, FAM3A, TMEM160, MCOLN3, SHANK3, TSC22D3, PLCB3, SDC1, GCGR, CAP1, IL1RN, CD8A, TPT1, HS6ST1, TMEM260, GOLGB1, GRHL1, ANKRD22, GATA5, DPYS, MROH1, TEN1, RHOC, ACO2, CISD1, CITED1, USP14, ALG10, LIPC, FOXP1, SPINT2, STARD5, VCP, LONP1, ASIP, IFNG, SLC38A7, ATP1B3, RPS21, SH3BGR, RPS14, SERGEF, TMEM17, TYRO3, PSME2, FADS3, MFGE8, FZR1, MICU2, ARFGEF1, MTMR4, TRIM7, STMN1, UBR1, PTPN18, WDR90, IDH2, CD151, CAPZB, APOM, SLC11A2, DSTN, CORO1B, DBNDD2, RAB25, JPH4, GAPDH, MTMR11, FOCAD, SETD5, CA13, CYP51A1, CD63, FAM234A, TMEM132C, GZF1, HMOX1, PC, SASH1, OVOL1, ARRDC1, COMMD10, F2RL1, THEM4, MICALL1, NRBP2, PPM1M, TLE2, SH3YL1, CLDN7, SLC44A2, GANAB, MICU1, SSR3, CAPN5, SMIM19, KLF6, PFKFB3, HACL2, CAV1, MCM7, SLC25A6, RPUSD3, SLC66A1, BBC3, FBXW5, BABAM2, EPHA1, JUP, NHERF4, WIPF1, SCIN, SETD7, PEX11G, SOX18, MTHFR, MAPK8IP1, ALG9, PEX7, STXBP2, CALD1, GSTP1, LAMA1, NLRX1, TIMP2, TMEM88, SEL1L3, PEBP4, BAG6, SP3, ZNF792, ZNF584, NUDT16, PKN1, RIN3, CYP39A1, TRAPPC2L, PACC1, TMEM79, SERAC1, MPP1, RPS16, IKBKE, SUCLG1, JMJD7, ARSL, DOCK1, CLDN3, OPLAH, PRSS8, FOLH1, APBA3, SCP2, LRRN2, MYL6, PPIB, HLTF, LRATD1, FAM193B, PMF1, CAMK1D, NPC1, XDH, SMO, HSD3B1, DGAT1, CXCL6, ESAM, RECQL4, HAVCR1, IGSF9, STK38L, TMEM120A, BIVM, TRIP10, CHMP4A, DENND1A, FBLN1, MTTP, ARHGDIB, ATP13A2, TMEM132A, MAGT1, ACADS, CD38, MPV17, EGR1, HTRA2, GPAA1, MAP4, IARS2, EIF2S3, PPT1, MTARC1, TSPAN2, MEP1B, GLRX2, HEATR6, SULT1A1, CLCN2, CUL7, DACT1, BFSP1, FAM185A, ARHGEF16, LAMB2, DAPP1, C9, GINS4, RAC1, ERBB3, AHCY, CAPN6, TMEM54, PIGN, B3GNT8, YIPF2, ITFG1, ZDHHC19, FHL2, NUDCD3, TPO, SLC2A1, CSAD, GGT5, RPS17, TMED1, GMPPB, ABHD12, DNASE2, RPS11, ADA, SPATS2L, LARP6, NAAA, GRP, SLC19A3, CAMK2D, MAP2K2, ANO10, CHMP2B, MACROD1, GSN, ENO2, INSR, ARL6IP4, TTLL3, SPRED1, CCL28, GLB1L, CAPN8, UNC45B, CIBAR1, SLC9A3, CASK, ARMCX1, TTC7A, MT1E, ABTB3, ATOX1, SNRNP70, FLNA, NEU3, GRAP, HINT3, RPL5, HMGCR, SEC11C, ANXA4, IDI1, RHBG, PKN3, RHOBTB3, APOOL, ALDH4A1, TUBB6, CCL16, ABCC10, ST3GAL3, EPS15, SLC38A10, ARHGEF4, EDNRB, NDUFA1, KLRB1, STXBP6, CDH2, SLC28A3, ORMDL2, IGF2BP1, ZNF688, ACOT13, KIF13A, GLB1, NSF, TMEM38A, RUSC1, HERPUD1, IER2, KIAA0319L, PRDX5, AGRN, CCL26, SLC43A1, DAZAP1, ABCB6, CHFR, CCN1, TTLL12, B3GNT4, CLTC, HRAS, KIF1C, PRKCZ, PDZK1IP1, SLC23A3, PTN, AGA, KIAA0930, PTGR3, IL20RB, RAB7B, GNG11, TMEM45B, BCR, TTC13, FUT5, SGPP1, RAB3A, MGRN1, VPS4A, CUEDC2, TSPAN15, MICU3, CHAC2, PMVK, MIPOL1, TP53I13, RAB8B, CXXC5, LRBA, RPL7A, DBNL, TMEM14A, AP1B1, MYL7, PERP, CLN8, ARSA, DSC2, SLC35G1, SDHC, VPS41, BLOC1S1, ZFP2, PRR15L, ST6GALNAC2, DELE1, ARHGAP10, RNLS, LMAN1L, RBM47, TNS3, COPG2, AHCYL1, PGAM2, CCDC120, PTK2B, NCOA4, ZNF605, TUT4, SH3D19, DIPK1C, SLC16A11, FOXJ2, IL33, BORCS8, TACSTD2, MET, MANF, ZNF783, LRP10, S100G, BSPRY, BFAR, NOL3, TRIB2, SEC23IP, IFT27, TXNDC5, CANX, GCN1, CYP7A1, SEMA5B, ACSL6, DMKN, ITGB5, IL17RA, TNFRSF21, LONP2, PFDN5, IBA57, HINT1, PTGES, RETREG2, ERAP1, SLC12A7, CA4, AP5Z1, ESRP2, ZNF567, PIGS, RPL24, SNX24, PTK2, APEH, MGP, PPP2R5A, CRIPTO, EBAG9, MYH1, SVOPL, FKRP, ANXA1, NELFB, VPS13D, FAM162B, YBEY, NEDD9, CCKBR, BECN1, ALOX15, TMEM165, TCF12, P4HTM, LPCAT1, FAM167A, NPDC1, MSRA, DPM3, RPS23, LAMTOR4, TMEM98, GALNT17, EPCAM, CTSZ, MRC2, GDE1, SEL1L, COPE, UPP1, GDPD2, LAMB1, TET2, DENND2D, NUCKS1, RPL18, SLC7A7, RASSF5, TNRC6C, TMEM205, CD163L1, TMEM115, RRAGB, UNC50, HEYL, CRYBA4, MAPK13, CTSH, INPP5A, LAMP1, RNF39, KIAA2013, SELL, GRAMD2B, TYW1, MTARC2, EVA1B, MAN2C1, RAB1A, ODF2L, LARGE1, BPIFA1, SLC66A3, MAN2B1, NDUFB10, ADH6, ZNF613, MAPKAPK2, CCDC8, IL20RA, IQSEC1, SDF4, ACKR3, ST3GAL6, KDELR1, AOX1, R3HCC1, MICALL2, RNF121, MAFF, PRKAG2, CELF3, PTDSS2, FIBIN, NDUFB4, AK1, ATP6V0E2, RUFY3, FAM20C, DLG3, CRYZL1, CLTA, NRBP1, EQTN, FAM131A, TMEM243, DUS1L, CARD10, CTBP2, GGT1, DHDH, NADSYN1, TYK2, ATP6V0A4, GNAI2, ADGRL2, SERPINB8, LRRC3, ANXA8L1, UGCG, UBE2F, LY6E, DDO, TDG, SULT1E1, GADD45GIP1, IPO7, SYCE2, RAB28, SPG7, P4HB, DHRS3, CHMP2A, CHST1, SMARCD3, TCIRG1, COL1A2, UBASH3B, SMTNL2, CYP4F2, FBXO6, ZNF146, HOXB8, MPV17L2, GSTT1, FBH1, HEXD, MIEF2, DHX9, POMT1, HSP90AA1, DGCR2, RYR1, CCND2, UBE4B, GALNT18, ILK, SLC27A3, PBXIP1, CGN, EHD1, SLC25A37, PCCB, RNASET2, PFKL, NRP1, NUDT18, FANCC, MMP23B, RHOBTB2, SNX2, D2HGDH, SSR1, CSRP1, IL7, UBALD2, MEF2A, CMBL, KLF15, CHD9, CLCN3, ALAD, COPG1, PRSS23, KLHL12, AP4S1, CREB3, VWA1, RWDD1, TEP1, TRAF5, NXPE3, TSPAN17, HDGF, TXN, TMEM125, SLC25A21, KRT18, KRABD2, MCOLN1, IRF5, CGREF1, SPAG7, INPPL1, IRF7, DPYSL5, TBCCD1, HYAL2, TLE3, RPS8, DNASE1L3, CYP19A1, FOSB, PLPP2, H2AJ, MPC1, TIMP3, SNX8, SPART, GTF2IRD2, LRP2, LMNB1, MBOAT7, COA3, DDR1, NRCAM, RPL19, ECH1, ARHGAP18, GPX4, EDN3, BIN1
